Gene lists read by software from the paper's tables and supplementary files (Rummagene). Names were converted to human gene symbols, whatever the organism studied; row order is not kept.

Genes (77): PRKCB, DDR2, BMP4, NTN4, SRC, RAC1, HIF1A, ITGAV, TWIST2, MAPK10, UBTD1, MAPK8, PLA2G4A, ITGB6, DIAPH3, LOXL2, MMP8, KIF20A, ALOX5, LOXL1, MAPK13, FMN1, DAB2, PDGFRA, CCN2, MAPK3, LPAR1, EPHA2, RASSF1, LOXL3, DOCK1, MAPK11, MAPK15, ITGB1, FSCN1, VASN, RHOA, P4HA2, MMP14, ROCK2, MAPK1, MMP9, WWTR1, IRF3, TWIST1, MAPK9, CGAS, BCL9L, ENAH, CXCR4, MMP2, MRTFB, MAPK14, CXCL12, ANLN, ITGB3, MAPK7, MAPK12, LYN, SNAI1, ACTA2, ITGA11, ROCK1, G3BP2, TGFB1, MYL9, PLPP3, ITGB4, EMD, TNC, PTK2, MAPK6, MMP1, MAPK4, YAP1, PIEZO1, MRTFA
Column: 12935_2026_4169_MOESM2_ESM.xlsx-Sheet2-Biomechanical-related_genes_reported_in_the_study_by_Zhang_et_al_Sci_China_Life_Sci_2024

Genes (147): CHST13, MMP26, KNDC1, CYP2D6, DBT, BANK1, SPARCL1, FEV, KIF4A, TLR8, HECW2, RRM2, BCAT2, PLS3, OGT, DUOXA1, GPR161, NUAK1, OGN, MMP1, TMSB4X, CSF3R, FASN, AEN, ALB, ALOX12, IDH2, FOSL2, SCNN1A, BCL2L11, SPMIP4, ERLIN2, PLK1, CAD, LCN2, CDK5RAP3, TSC1, ATCAY, CLCN2, TPT1, PLCG1, ADAMTS14, MMP7, BCL2, TMEM132A, TNF, RNF185, FDX1, PDGFC, DHX58, PILRB, SLC2A4, CDKN2C, QSOX1, AKR1C2, KLK3, GNB4, SCARA5, DLAT, NUDT15, GLUL, TNFRSF1A, ASNS, ACSL3, MAP7D3, SIM2, BGN, CYLD, SYT4, ALDOC, CLCN6, CHMP4C, CASP8, ZWINT, NCF4, BNIP3, CDKN3, PDHA1, MYC, CCL26, TMEM100, TFRC, FBXO6, STAB1, GLIS1, DDX17, ALDH2, KRT13, CSRP1, ARMCX1, SPP1, LIAS, PYCR1, ZC3HAV1L, GLS, C19orf33, NOD2, SRC, PAX1, RNASE2, VIM, ROBO1, AHSG, CCL24, LZTR1, POLM, MMP24, KLF10, FPGS, LIPT1, IPMK, CXCL14, GSDMB, CAT, ARIH2, SFRP4, RACGAP1, PDHB, HELQ, LMO7, SPZ1, MXD3, FAM107A, ALCAM, DCXR, APOE, CD38, POF1B, MMP11, ATP7B, GPX4, ADH5, FUS, VWF, HDAC9, SELL, CENPA, COL7A1, NPEPL1, CCL20, TFF3, EPHA10, ZNF536, CYCS, CDKN2A, SERPINB5, UBXN10
Column: 12935_2026_4169_MOESM3_ESM.xlsx-Sheet1-Unnamed_3

Genes (49): RAMP2, HDAC5, CYBA, ACTA2, SIGMAR1, ADRA2B, STUB1, DPAGT1, FLOT1, GNE, POPDC1, NKX2-5, CTH, COL4A5, ADRA2A, LRPPRC, SCN11A, CDH13, DNAJB6, DNMT1, LPAR1, KCNJ18, KLHL41, P2RX2, ARHGAP42, COMP, ADRB2, COL3A1, EDN1, PLA2G4B, MYL9, CORO2B, KCNE3, ADORA2B, PARP2, CACNA1G, ARPC3, A2M, CALCRL, GHSR, HEY2, ADA, SIX5, SPEG, CENPF, OPTN, POSTN, POMT1, ENO3
Column: 12935_2026_4169_MOESM4_ESM.xlsx-Sheet1-Unnamed_1

Genes (57): DCANP1, MYL6B, EPHB1, NMU, OSR1, GUCY1A1, GLRX3, SPTLC1, DNMT1, EDN2, IGF1, HCN4, KIT, FARS2, CDKN2A, EFEMP2, COL4A6, ACADVL, CORIN, ZBED6, PLCB1, AIF1, PARP2, SULF1, FGF9, GRK2, GAA, ABCB6, APC2, COMP, HMOX1, TFG, VCL, MTPN, ABAT, E2F3, KLHL41, ALG14, ARHGAP42, ADRA2B, ACTA2, PET100, SCN4A, KCNJ18, CFL2, NMUR1, CALCRL, LDB3, CRK, KCNE3, CENPF, COL6A1, GATA6, HTR2A, SYNGR2, FRS2, ENG
Column: 12935_2026_4169_MOESM4_ESM.xlsx-Sheet1-Unnamed_2

Genes (67): ACTN1, SIRT1, CHAT, IL1B, STRIT1, GJC1, COL6A3, OPTN, GNE, POLG2, SH2B2, HEY2, KCNJ18, GUCY1A1, PDCD4, DNMT1, PDLIM5, SPTLC1, FRS2, HCN4, FAS, GUCY1B1, KLHL41, GDI1, DLG1, EDN3, CHRNB1, ENG, NMU, GLRX3, E2F3, EDN1, NOP56, COL6A1, ADM, MSTN, CYP1B1, MYL11, KIFAP3, VMA21, KCNMB2, KCNMA1, ADRA2B, TRIB1, CACNA2D2, GHSR, USP19, COL1A1, MTPN, ZBED6, ADRA2A, MAGED2, GPER1, CFL2, GHRL, ZDHHC21, CEACAM5, CHRM3, CHRM2, GYG1, ACTA2, COL6A2, GFPT1, ABAT, CREB1, GNA13, KLHL40
Column: 12935_2026_4169_MOESM4_ESM.xlsx-Sheet1-Unnamed_3

Genes (75): ATP2B4, SCN11A, FOXO1, RAMP2, RHOA, CDK9, DNAJB6, DDIT3, FRS2, SPTLC1, GMPPB, ADCY6, ADRA1A, GRP, GNA13, DRD1, AKAP9, MDK, MYLK, ADAMTS1, EREG, COL1A2, PDCD4, GNE, AEBP1, POMT1, HTR1D, POSTN, GNAQ, OXT, TAFA5, DNMT1, PHKA1, DCANP1, EDN1, WWTR1, HCN4, GPHN, CDH13, FBXO32, PARP2, LPAR1, EFEMP2, MTPN, CALCRL, KLHL40, NKX2-5, CHRNA1, GPER1, ADRB2, STRIT1, GATA5, GYS1, ACTB, SIRT5, CHRM3, TRIB1, CTH, CDKN1A, FASLG, AFG3L2, AKIRIN1, PDLIM5, TFG, COL6A3, PRKG1, ENG, MYH1, ADSS1, ABCC9, COX11, EDNRA, PTAFR, DIPK2A, FDX2
Column: 12935_2026_4169_MOESM4_ESM.xlsx-Sheet1-Unnamed_4

Genes (79): FGF9, ATP1A2, ITGB5, CTNNB1, MYH2, MYO10, STRIT1, POLG, OXTR, COL6A1, COX11, ADRA2B, GNA12, SPX, CDKN1A, NOTCH2NLC, GRK2, CORO1B, GNA13, ADAMTS4, DMPK, IL13, GATA5, ERN1, MTPN, PDGFRB, FOSL2, HTR2A, MYL9, MYLK, KIT, PRKG1, ABHD2, GATA6, COL12A1, HTR2B, MIEF2, DNAJB6, SIRT4, ERBB3, IGF1, RGS2, STIM1, HBEGF, AKAP9, NOS3, CEACAM5, GJC1, AKAP11, FAT1, CFL2, CHRNA3, MICU1, ITCH, CREB1, AIF1, RAMP1, GABRA3, GUCY1A1, GAS2L1, PARP2, CHRM2, CALCRL, NKX2-5, P2RX3, CRYAB, EDN2, OXT, PDGFB, CHRNE, PARP1, CAV2, ADAR, CDKN1B, DPAGT1, EFEMP2, ACTN1, DRD2, ESR1
Column: 12935_2026_4169_MOESM4_ESM.xlsx-Sheet1-Unnamed_5

Genes (73): PARP1, SYT2, GNA13, VIM, TRIB1, ALG14, FGFR2, S1PR1, TACR1, FGF3, PPP1R13L, HEY2, PDCD4, FGF9, PDGFD, ADRA1A, NDUFA11, ADIRF, AKAP9, SCN11A, PROX1, ACTN4, UBA2, PARVA, TCF23, NOTCH1, KCNJ2, STRIT1, SOD1, LYPD3, EDN1, CHRNB4, TWNK, BIN1, FGF2, TIPARP, GATA5, OXTR, CDKN1B, CTNNB1, ABCC9, CRYAB, CASP10, PRRT2, OLFM2, RAMP3, MYLK, POMT1, FRS2, FAT1, ITPR3, CHRM3, COL6A2, KLHL41, RGS2, COQ7, DES, DNMT1, PXN, AVIL, MYH3, NMU, TACR2, KIT, ABHD2, YME1L1, ANO5, ABAT, ATP2B1, AIF1, PFKM, EDN3, CASQ1
Column: 12935_2026_4169_MOESM4_ESM.xlsx-Sheet1-Unnamed_6

Genes (69): MYH4, CHGA, BBS2, TRPV1, NCKAP1, E2F3, FHL1, CORO1B, PARP1, VCL, GJC1, GNA13, SLC8A1, CNN1, CRK, IRAG1, P2RX1, KCNJ5, SLC52A3, TBX2, FGF9, GHRL, GATA4, DAG1, ORAI1, TAFA5, APLNR, TACR1, CHRNA3, AGT, RHOA, GRIA4, ABCB6, BHLHA15, ADAMTS1, PPARGC1A, AHSA1, EDNRA, ACTA1, SLIT2, TACR2, EDN2, EMILIN1, EFEMP2, COX6A2, OR10J5, EDN1, ALDOA, SIRT1, GUCY1A1, MESP1, GRP, CD247, RNASEH2A, ERBB3, FGF8, CERT1, MYL6, PHKA1, SIGMAR1, BIN1, ADRA1A, SLC7A5, MYL9, COL13A1, COL6A3, CDKN1A, UNC45B, PRKG1
Column: 12935_2026_4169_MOESM4_ESM.xlsx-Sheet1-Unnamed_7

Genes (67): SIRT2, EDN2, TAFA5, COX6B1, MYL1, SCN11A, DOCK5, ALG2, COL12A1, SORBS1, SCNN1B, IHH, DMD, GLRX3, EGFR, EDN1, IFNG, ADI1, FGFR2, SOD1, IGF1, TBX3, MAPK14, CPT2, DPAGT1, HAS2, TACR1, GATA6, FLNC, LDB3, PPARGC1A, AKAP9, GJB6, ADRA1A, LAMP2, MYH6, TACR3, DNMT1, FRS2, HEY1, PDGFD, SRF, ABCC9, EDN3, FGF3, MEF2D, SPEG, CHRM2, ATP9A, EDNRA, PTGS2, EDNRB, POPDC3, AAMP, ADORA2B, PHKA2, KCNQ1, CDKN1B, POLG2, GNA12, CHRNB2, CYBA, SULF2, CHRNA1, MYL9, AKAP12, EXOSC8
Column: 12935_2026_4169_MOESM4_ESM.xlsx-Sheet1-Unnamed_8

Genes (64): TACR3, KCNH2, IL12A, CLIC2, NMU, ADIRF, MTSS1, NMUR1, VEGFA, CTTN, DOCK4, NOTCH2NLC, HTR2A, AIF1, DAG1, CHRM3, FGF8, PHKB, FDX2, CHRNB1, INPP5K, CYP1B1, COX10, LDLRAP1, MYLK, KPTN, ABCC8, ARHGAP42, NKX2-5, SLIT2, PI16, GRIP2, MYH7, NEB, TREX1, CERT1, ALG14, HEY2, GJA1, CNN1, IGF1, KLHL41, CYBA, RGS2, GNA13, EMD, AKAP13, GCH1, AGT, APOH, PTAFR, GRB10, EDNRB, IGFBP3, CHRNB4, COX6A2, SMPX, CACNA1I, TRPV1, ENG, EREG, TOE1, PDCD4, SGCA
Column: 12935_2026_4169_MOESM4_ESM.xlsx-Sheet1-Unnamed_9

Genes (65): PARK7, SLC25A10, ADORA1, ANKRD17, SOD1, IGFBP5, EDN1, NUPR1, CTH, PEX1, AKAP9, PHKG2, ALKBH7, IL12B, ADRA1A, AGT, MYOCD, TSFM, SLC22A12, ELANE, ZDHHC21, MKKS, CORO1A, SGCG, NFATC1, F2R, MYH8, CHRND, DBH, FOXO1, MYL9, DIPK2A, ABCA7, ARID5A, SYT2, EMD, GFPT1, C12orf57, ADCY1, PTGER3, CLCN1, CNN1, CAMK2B, NEFH, PDLIM5, EZH2, ATP1A2, AIF1, CHGA, LRP6, FKTN, LOX, CPT2, DAG1, ACE, FHL1, P2RX2, GNA12, SIRT2, ENG, GJA1, SETD3, PPP1CB, KLHL41, FRS2
Column: 12935_2026_4169_MOESM4_ESM.xlsx-Sheet1-Unnamed_10

Genes (60): SMAD3, CALCA, PI16, GNGT1, SIK1, PPARGC1A, MSTO1, TACR2, GDNF, NPNT, NFATC2, COMP, DNM2, PIK3CG, ANO5, LDB3, EDN1, DGUOK, MICU1, ITGA2, SMN1, MYLK, ENO3, PDCD4, LTK, GNAI2, CHRNE, MYL12A, ROCK1, GPER1, ESR1, ATP2B4, ADCY2, LSM11, G6PD, FHL1, CHRM2, NMUR1, MYH11, DDIT3, PEX6, RHOA, ARID5B, AGT, CLCN5, ANAPC16, TRDN, CD38, FLNC, GMPPB, HBEGF, MAP3K20, ADRA2A, EZH2, EREG, ADRA1B, CHRNA3, TAFA5, GJA1, LRP1
Column: 12935_2026_4169_MOESM4_ESM.xlsx-Sheet1-Unnamed_11

Genes (56): APAF1, KLHL41, NFATC3, ADCY3, EFEMP2, ADRA2B, CLCNKA, MSTN, AKT1, GPER1, SPX, ITGB3, CLCN6, MYL10, SMPX, CNN1, KY, AOC3, GHSR, CHRM3, PDCD4, DOCK5, PI16, CPT2, MYL9, TWF2, MEGF10, DNMT1, LPAR1, HPGD, MYL6B, GUCY1B1, SMYD1, ADCY10, DLL1, ADRA1A, CLCNKB, TOMM40, CHRNB4, TRMU, EDN1, SYNE2, LRPPRC, EGR2, DNA2, NF1, RYR1, ISCU, FGF9, NEUROG1, MYL1, PTK2B, ALDOA, ATF3, PLEC, ADORA2B
Column: 12935_2026_4169_MOESM4_ESM.xlsx-Sheet1-Unnamed_12

Genes (60): PRKG1, C12orf57, MYL7, CCDC78, EFEMP2, GPER1, FGF10, CLIC2, NKX2-5, KIFAP3, AP2M1, HTR1B, STAC3, HIPK2, ADRA2C, SYNE1, CLCNKB, ATP2B1, CTNNB1, ATF4, IL10, CXCL10, ADCY5, SOD2, INPP5F, ACTA1, PPP1R13L, FHL1, PDGFB, TYMP, OPTN, NPR2, EZH2, FOXP1, LGI3, KBTBD13, TCF23, GNA12, FOXO1, DOCK4, CALM1, TRDN, MYL3, HTR1D, CRYAB, HSF1, ERN1, DHX16, LRRK2, SCN4A, SPTLC1, ACKR2, EDN1, PYGM, AIF1, DCANP1, DKK1, IGF2, GFPT1, TIFAB
Column: 12935_2026_4169_MOESM4_ESM.xlsx-Sheet1-Unnamed_13

Genes (55): ADCY6, LPIN1, MISP, CHRNA3, APLP2, ARX, NMU, MLIP, IGF1, COL6A1, BMP10, ARHGAP42, FOXO3, FAT1, TRPV4, ADRB2, FGF2, ANG, MYL11, FOXO1, GYG1, HTR2B, IGFBP5, PI16, DBH, MYLK, PPARG, P2RX1, POMT1, PKD2, CNN1, ITGA2, MYL5, HSPA8, HEY1, GAA, ERN1, COL1A1, PTGS2, LEF1, BRAT1, MYH7, CLN3, PPP1R14A, SIL1, ACTA2, FGFR2, RBPMS2, BHLHA15, MYL9, ATG101, GRK2, GFER, MYMX, TRAK1
Column: 12935_2026_4169_MOESM4_ESM.xlsx-Sheet1-Unnamed_14

Genes (53): GLRX3, HSP90AA1, DMPK, PIK3C2A, UTS2, SIRT5, GPER1, IGFBP5, PROX1, ADORA1, CAMTA2, FGF2, MYH13, ALDH2, NOTCH1, CACNA1S, ROCK2, LOX, KIT, COQ7, HEY2, SFMBT1, GMPPB, SGCG, GABRA3, NEB, G6PD, FOXF1, DLG1, ATP1B3, ETHE1, RGS2, AMOT, GSK3A, COMT, ADRA1A, SETX, ADCY7, DDIT3, COL4A1, FGF9, DAPK3, MAPK7, ARID5A, SYNE2, CACNB1, COL13A1, CFL2, CHRNB4, DHCR24, ADCY10, INPP5F, TNNI1
Column: 12935_2026_4169_MOESM4_ESM.xlsx-Sheet1-Unnamed_15

Genes (55): NOTCH2, ADORA2B, CHGA, VPS13A, ARL6IP5, YME1L1, ADM, TNXB, SMAD3, ADRA2A, UBE3B, ATP2B3, NDUFB3, HNRNPA1, SIRT1, FGFR2, TNNC2, PTCH1, DNMT1, ATP11A, ABAT, FGF9, SOD2, FOXO1, FOXP1, RHOA, COL5A1, BBS2, CD38, ADCY8, G6PD, MYL12B, ANO5, GPHN, AXL, LUC7L, IL10, JAK2, DMD, MAP2K5, TAFA5, MEF2C, EFEMP2, NEUROG1, PDLIM5, COQ2, FBXO32, ISCU, SIRT4, KLHL40, POMT2, SOD1, LMCD1, HEY2, DIAPH1
Column: 12935_2026_4169_MOESM4_ESM.xlsx-Sheet1-Unnamed_16

Genes (51): SLC7A5, KY, G6PD, GYG1, UNC45B, ARHGAP42, TTN, TNN, LDLRAP1, JPH2, ADRA2B, BAG1, TIFAB, NOTCH4, SORBS3, RNASEH1, HEY1, ADCY9, COL5A2, MEF2C, HMGCR, ARPC1A, ACACB, DENND5A, SIRT1, HBEGF, DSC2, SCN11A, SIGMAR1, GNA12, HMOX1, NF1, ANKRD17, ABCD1, ABCC9, JAK2, LTK, TAGLN, EDN1, SRI, SYNE1, DIAPH2, FOXO3, NEFL, PPP1R13L, BMP10, ADORA1, GIPC1, FGFR2, CLIC2, ACTA2
Column: 12935_2026_4169_MOESM4_ESM.xlsx-Sheet1-Unnamed_17

Genes (50): CALD1, JUN, AFG3L2, PLA2G4E, FGFR1, GRB10, DPYSL3, MRTFB, GATA4, ATP1B3, FOXP1, GSK3A, EFNB2, RAP1GDS1, BAG3, HEY2, NMU, AGTPBP1, EDN2, IGF1, ARPC1B, STRA6, ADORA2A, TAFA5, BET1, MYOM1, STAC3, DSG2, NFE2L2, MTM1, GYS1, ADRA2C, CNN1, ADRA1B, LAMA2, S1PR1, GJA1, CPT2, NDUFAF3, DYNC1H1, RBM10, LMOD3, OXT, CHRM2, CAMTA2, PLIN4, TNNT1, P2RX3, KBTBD13, IFNG
Column: 12935_2026_4169_MOESM4_ESM.xlsx-Sheet1-Unnamed_18

Genes (50): AIF1, ACTA1, ENG, NPNT, CHAT, CLDN4, APOD, ADRA1A, TRPM6, MYH11, UTS2, NDUFAF8, POLDIP2, BCAM, MFN2, EDN1, IGFBP5, CTTN, MB, ADORA2A, NOX1, FUS, ADRB2, DSP, ARPC5, MDK, ADORA1, TNNT3, OXTR, ATP13A2, SCNN1B, PDCD4, CALCA, DNM2, GATA6, CHRM3, CAPN3, MYF5, HEY2, LMCD1, RPL3L, ATXN10, GHRL, HAS2, CDKN2A, ALOX12, SHH, CAMK2A, HMGCR, LMNA
Column: 12935_2026_4169_MOESM4_ESM.xlsx-Sheet1-Unnamed_19

Genes (50): EMILIN1, CHGA, IGF1, ABLIM3, SPEG, ANKRD17, CARMIL2, ANXA1, DPAGT1, GFPT1, MSTN, EGFR, GATA4, EREG, F2R, PTGER3, APOE, ADORA2B, ASAH1, RYR1, ACACB, SHH, G6PD, ATP2B1, NKX2-5, MYH7, MYH2, GARS1, MDM2, FOXP1, DAPK3, LDLRAP1, DLL1, BGN, ZFYVE26, MARK2, SLC25A42, GHRL, C12orf57, SMARCD3, CTNS, SIX1, MYF6, PRKG1, KBTBD13, DYSF, IL6ST, SLC8A1, FGF12, DOCK5
Column: 12935_2026_4169_MOESM4_ESM.xlsx-Sheet1-Unnamed_20

Genes (47): DYSF, FOXP1, FOXO4, SCN11A, CTTN, GOLGA2, RYR3, SMAD4, MYH3, MYOD1, AIF1, FGF13, GNAI2, DLG1, CHRNA1, DOCK5, ZC3H12A, IGF1, ADAR, MTPN, COA3, JARID2, SSTR2, NPNT, POPDC1, PRKACA, PTAFR, BMP4, GATA6, CHCHD10, GABRA3, GJA1, POMGNT1, ALG14, GSK3A, SOD2, MYH7, MYL6B, CYP17A1, CYP4A11, EZH2, IGFBP3, BIN1, ATF3, ADRA2A, MYOT, C11orf96
Column: 12935_2026_4169_MOESM4_ESM.xlsx-Sheet1-Unnamed_21

Genes (46): GALC, BMP10, TACR2, GCH1, DMTN, PI16, CHRM2, MEF2C, PDCD4, AK9, SELENON, STIM1, SOX15, ABAT, DAO, PDE5A, MYMK, GATA5, LDB3, CHRNA3, TCIRG1, NDUFAF4, AOPEP, MYH1, ELANE, GHSR, TGFB1, IGFBP5, ADRA2B, MIPEP, GATM, ATP2A3, NEB, PTGS2, HDAC1, ADRA1D, CYP11B2, MYOG, HEXB, TLN1, ATP5F1D, GRIP2, SMO, MAP3K5, GYG1, FKBP1B
Column: 12935_2026_4169_MOESM4_ESM.xlsx-Sheet1-Unnamed_22

Genes (49): TTN, KLHL41, ATP5MC1, GNA12, HINT1, SMTNL1, CACYBP, ITGA2, IL6ST, TMEM119, SRI, HMOX1, IL10, TBX2, ADRA2C, BMP4, CHKB, MSTN, CHRNB1, CHRM3, NF1, SAMHD1, MKKS, PIAS1, DCANP1, TPM1, OIT3, AGTPBP1, TGFB1, PDE5A, LMNA, DOCK4, PROK2, DCTN1, SLC25A4, RBM24, FLNA, NDUFB3, ATF4, GPER1, KLF15, SOX9, ELN, NUPR1, TNNT1, HNRNPA2B1, ADRA1B, CDON, DRD1
Column: 12935_2026_4169_MOESM4_ESM.xlsx-Sheet1-Unnamed_23

Genes (45): DRD2, HNRNPK, ATP5MC3, PARP1, HPGD, HSPB1, POLG2, SRF, CALM1, PALLD, ATP2A2, OLFM2, CRPPA, ADRB2, GSK3A, C12orf57, RXYLT1, GUCY1A1, LEF1, TPM1, DGUOK, NEFL, DDR2, FGF9, GPD1L, GNAI2, TWIST1, CACNG4, FOXP1, NFE2L2, ID2, CHRNB2, TPM2, JARID2, TBX3, LYPD3, GLRA1, GARS1, NDUFS7, EFEMP2, ITGB3, EREG, ADRA1A, CD38, IL12A
Column: 12935_2026_4169_MOESM4_ESM.xlsx-Sheet1-Unnamed_24

Genes (45): RBPMS2, CHRNA1, GLRB, GPER1, HTR1B, CHRNB4, DOCK4, GRK2, TPM3, CALM2, FLNA, PPARG, MYOCD, LMCD1, FBXL4, AGT, IFRD1, IL12B, TACR2, PDCD4, LRP1, TFG, MYBPH, PRKAA1, LIG3, P2RY6, ITGA7, TFAP2B, BMP10, DLD, FGFR2, ARHGAP42, CYP4A11, NEDD4L, ATP5PD, TPM1, ZDHHC21, MEF2C, LMOD3, ACTN2, EDN1, AKT1, FKRP, HES1, MYMK
Column: 12935_2026_4169_MOESM4_ESM.xlsx-Sheet1-Unnamed_25

Genes (45): ACTA1, PAK1, MYOCD, ID2, AGTR1, GFPT1, PDGFB, MDM2, CAVIN1, RBPMS2, AGRN, LMNA, SERPINE1, ERN1, EFEMP2, ITGA2, KCNE5, ZFAND5, MT-ATP6, PYROXD1, CHRNB1, CALML6, GNGT1, CHCHD10, CHRND, EDN2, TRDN, DKK1, KCNK2, ATP5ME, CHRNA3, ADRA1B, MYH7, TMEM43, KLF15, HDAC2, TNNI2, DAPK3, COBL, IGF2, ADCY10, TACR1, DMD, LUC7L, CALR
Column: 12935_2026_4169_MOESM4_ESM.xlsx-Sheet1-Unnamed_26

Genes (41): GRIA4, TACR3, CAV1, ADRA1A, BIN1, PRKG1, RYR1, ITGB5, DNA2, TRIM32, FGF2, IGF1, CHRNE, AGTR2, SPECC1L, PDGFRB, ACACB, CHRNB1, MEF2C, COXFA4, DYSF, AGTR1, CHRND, WARS2, HPGD, ATP6AP2, DLG1, ADIPOQ, KIT, LAMA2, KCNE4, HINT1, GSK3A, MYBPC2, ASAH1, EDN3, LMOD3, ITGA8, TIGAR, GUCY1A2, CASQ1
Column: 12935_2026_4169_MOESM4_ESM.xlsx-Sheet1-Unnamed_27

Genes (39): MRAS, ATXN3, ATP7A, HSPG2, DPAGT1, JPH2, GSN, IGF1R, EDNRA, NKX2-5, ATP11A, MICU1, LAMB2, TBXA2R, RHOA, CCDC3, EDN1, PPARG, COTL1, MYBPC2, POMK, BAG1, NEB, CHRNB2, MTOR, MT-CO1, GRP, ACTG2, CORO1B, CHRNG, MYPN, FGF9, HTR2B, AXL, HTR1B, DOK7, RYR3, DMD, CHRNE
Column: 12935_2026_4169_MOESM4_ESM.xlsx-Sheet1-Unnamed_28

Genes (38): SEMA3A, MYO18B, DMPK, CAV3, FGFR2, MPZ, PXN, MRTFB, MECP2, MT-CO2, EDNRB, CCNI, RHOQ, PRKG1, DPYS, SPX, GYG1, RBPMS2, GAA, LMCD1, ADCY4, IGF1, EDNRA, APAF1, BCAM, SSH1, NDUFS4, LMOD1, ADRA2A, CHRNB4, MYH8, LMNA, SIRT1, STIM1, SLC25A26, CHUK, BNIP3, ACADVL
Column: 12935_2026_4169_MOESM4_ESM.xlsx-Sheet1-Unnamed_29

Genes (37): SOD2, TBX5, BCL2, CCT3, NF1, CLCN6, SPHK1, GMPPB, MYF6, GUCY1A1, MT-CO3, ABAT, CKMT2, EIF4G1, CD2AP, GATA4, XRCC6, TUBB3, HSF1, PTEN, BGN, MT-CO1, CHRND, TNNT1, LARGE1, ADRA2B, KCNA1, CTTN, ABHD5, PLCB1, HMOX1, FOXO4, IGFBP5, ORAI1, CTF1, HEY1, EDNRB
Column: 12935_2026_4169_MOESM4_ESM.xlsx-Sheet1-Unnamed_30

Genes (39): DSC2, KIF5A, RPL3L, EMP2, NDUFS4, MYOCD, TP53, F2R, MYOT, CCT5, MT-CYB, NFE2L2, HSPA8, TPM4, NDRG1, GAS2L2, LRP12, HEY2, ADSS1, IL10, CLCN1, NOS1, TPM2, ALG2, ARHGEF12, ADRA2C, SGCG, IL6, GJA1, NDRG4, ALG14, ACACB, IL6ST, BRD2, PFKM, TAFA5, MT-CO3, NFATC1, CHRNE
Column: 12935_2026_4169_MOESM4_ESM.xlsx-Sheet1-Unnamed_31

Genes (40): CCDC78, PHKA1, JAK2, ADRB2, NFATC2, TPM3, FYN, F2R, DDR2, NDRG2, TPCN2, POLDIP2, MT-ND1, JARID2, PLA2G2D, CCT6A, CASQ2, CLIC2, FXYD3, IL6R, IGF1, BRK1, MDM2, FBLN5, KIF11, RPS6KB1, CAMK2A, EPHA4, CHRNG, DSG2, MYOT, TRIM72, MYH7, BMP4, GJA5, MTOR, ANXA11, GOSR2, HSP90AA1, ATP1A2
Column: 12935_2026_4169_MOESM4_ESM.xlsx-Sheet1-Unnamed_32

Genes (39): PYROXD1, F2RL1, PHKA2, FKBP1B, NFATC3, LMOD1, BSG, CD151, ATP1A2, KCNMB3, LDLRAP1, BMPR1A, CHUK, MEF2D, GRK2, BCL2, ERBB4, G6PD, IL10, BMP10, EARS2, KPNA3, MYL2, MYL6, JUN, SMAD4, DSP, IGFBP5, CAMK2D, IFNG, HMGCR, NOP56, MYMK, MEF2C, EXOSC3, CCDC78, MYL11, MT-ND2, TNN
Column: 12935_2026_4169_MOESM4_ESM.xlsx-Sheet1-Unnamed_33

Genes (39): SHH, MT-ND3, FBXO32, P2RX2, CAPN2, ATG7, EDN1, KCNMB4, GJA1, ADGRF5, ATP2B1, BTG2, RPS6KB1, FKTN, PHKB, MYO9A, SORBS1, PDGFB, CD44, ANKRD17, MIEF2, IL1B, BMP4, LEP, BIN1, LTB4R, MEF2C, KRAS, IGF1, MDK, WHRN, MAP3K5, KCNK9, NOTCH1, PAK2, DAG1, KY, CASQ1, IL13
Column: 12935_2026_4169_MOESM4_ESM.xlsx-Sheet1-Unnamed_34

Genes (40): TPM1, GAS2, PMP22, SOD2, DAPK3, SULF1, SPTLC1, JSRP1, KBTBD13, SYT2, OXT, CKMT2, NOTCH2, RBM10, KCNA1, MMP2, DEPP1, CD59, MYPN, MAP3K20, CAV3, GNA11, AKR1B1, KCNK16, MORC2, MT-ND4, SHOX2, ATP7A, FBXO22, IGF1R, CRYAB, MAP3K5, LMNA, IL6ST, NOX1, PHKG2, EDN2, ANK2, IL18, S100A11
Column: 12935_2026_4169_MOESM4_ESM.xlsx-Sheet1-Unnamed_35

Genes (39): LDHA, JARID2, CTTN, MT-ND5, GNA12, MMP9, EXOSC9, CNN1, APOH, SSH1, CD63, PLOD1, NIBAN2, COL6A1, MYO18B, AGRN, FOXP1, ANXA2, RANGRF, SMAD1, OXTR, NFE2L2, SULF1, MSTO1, ITPR3, NOTCH4, SEMA6D, BLOC1S6, CCL5, MYL1, C12orf57, CLCN1, NPNT, KAT2A, IRAK1, MFN2, UNC13A, SLC34A2, DLG1
Column: 12935_2026_4169_MOESM4_ESM.xlsx-Sheet1-Unnamed_36

Genes (35): TGFB3, GNAQ, ENO1, LPIN1, TNNC1, PDCD4, BMP4, KBTBD13, CTNNA3, SLIT2, KCNK6, MT-ND6, ARLN, MYMK, COMP, CD2AP, ORAI1, ATP2A2, POLG, IL12A, PDLIM3, ITGA2, TRMU, CLIC2, CD9, GDNF, MYL6B, COL6A2, DMD, FOXP1, MAPT, SMAD4, P2RX1, SRC, POMT1
Column: 12935_2026_4169_MOESM4_ESM.xlsx-Sheet1-Unnamed_37

Genes (38): GSN, CACNA1H, CDKN1A, GAS6, PDPK1, MYOCD, SOX15, NF1, LMNA, CCDC78, IL12B, LAMB2, BORCS8, GAS2L3, RBCK1, PDCD4, ALG2, CACNA1I, GHSR, GNAS, TPM1, PRKG1, MAP3K7, GHRL, F2R, COL6A3, DMPK, SARS2, CALD1, ITGB3, MECP2, PDGFB, MT-ATP6, TTC19, ADORA1, GNA12, COQ8A, DNAJC13
Column: 12935_2026_4169_MOESM4_ESM.xlsx-Sheet1-Unnamed_38

Genes (37): GSTM2, CYP4A22, CELF2, FOXO4, PRKG1, TARDBP, MYO5A, PPP1R10, ADIPOQ, ABAT, GNAI2, LTB4R, GPER1, COQ9, ACTL9, TGFB1, BMP10, SMAD3, DDR2, CHD1, CALM1, COL12A1, MYOT, KCNK10, ADORA2B, LRP4, FGF13, TERT, KLHL3, RBM10, ADPRS, JAK2, SELENON, MYL4, SHH, MEF2C, ANXA6
Column: 12935_2026_4169_MOESM4_ESM.xlsx-Sheet1-Unnamed_39

Genes (35): MYL6B, LAMA1, LRP6, CLIC4, NEB, SLC8A3, BMP4, RMND1, CALM2, TLR4, SMAD4, BIN1, FKBP1A, TFPT, P2RY6, ADGRG6, FARS2, PNPLA2, EHD3, APLN, DSC2, JSRP1, AMBRA1, MSX1, GJA5, TPM2, JUN, ISCU, MB, TWIST1, GUCY1A2, NMUR2, COL13A1, ANG, GUCY1A1
Column: 12935_2026_4169_MOESM4_ESM.xlsx-Sheet1-Unnamed_40

Genes (37): PTAFR, NFATC1, STK39, MYOCD, WNT10B, GNB5, PDSS2, RNASEH1, CNN1, VTN, ATP2A1, SMARCD3, MUSK, ADCY10, GUCY1A1, GPER1, ALS2, CALM3, DCANP1, APBB1, KLHL40, NOS3, TWNK, CALM1, PRICKLE4, DSG2, FKBP1B, HES5, LTK, MAMSTR, MYL9, PDGFB, MEF2A, BIN1, HRC, MDK, MECP2
Column: 12935_2026_4169_MOESM4_ESM.xlsx-Sheet1-Unnamed_41

Genes (35): NFATC3, REEP2, NFATC2, MEGF10, TNNC2, HSP90AA1, TIGAR, DOCK5, TBC1D24, PTGS2, CLDN16, SELENON, AGT, ITGA1, CRYAB, FUS, APBB2, EFEMP2, NPR1, GUCY1B1, SPTBN4, MEF2C, GNAI2, COX11, NPNT, MDM2, COL18A1, DLL1, MYF6, SOD2, ADIPOQ, FHL1, CAP1, COL6A1, ANXA1
Column: 12935_2026_4169_MOESM4_ESM.xlsx-Sheet1-Unnamed_42

Genes (34): NFATC3, SGCD, NOTCH1, GABRA3, MYL12A, DSP, RGS2, CPT2, SRF, MYL5, ACTA1, GPER1, JUP, SEMA6D, CFL2, MEF2C, SMAD3, BMP4, COL4A1, COMP, PRX, YBX3, PLA2G2E, RGL2, HCK, INPP5K, GATA4, HDAC1, HTR1D, CAPZA2, FOXO4, ARHGAP42, MYH2, FOXJ2
Column: 12935_2026_4169_MOESM4_ESM.xlsx-Sheet1-Unnamed_43

Genes (36): GSK3A, OGN, MYH11, COQ10B, ADORA1, NFATC1, MAP3K7, CAV1, CRYAB, ACTN3, PFKM, SFRP2, PROK2, FMN1, ATP2B4, SMAD4, KCND1, HMOX1, MYH7, CHMP2B, SGCD, GSN, ARAF, GHSR, KCNA5, SLC5A7, ZEB1, YME1L1, NR4A3, EDN1, PYGM, NOTCH1, ADRA1B, PRUNE1, FOXO4, HTR2A
Column: 12935_2026_4169_MOESM4_ESM.xlsx-Sheet1-Unnamed_44

Genes (34): TGFB1, RYR1, CPE, KCND3, ITPR1, PPARG, GJA5, BMP7, BMPR1A, HTR2B, WNT3A, HPGD, CCN3, STAG2, TRAPPC11, MTSS1, GIGYF2, SOD1, PHKA1, EDN2, CAV2, HAS2, UNC45B, FGF14, MYL1, NFATC2, PDGFD, ADRA1A, SCN4A, P2RX4, MEF2A, SMTNL2, EFEMP2, ADORA2B
Column: 12935_2026_4169_MOESM4_ESM.xlsx-Sheet1-Unnamed_45

Paper: PMC12903524 (part 1 of 3)
